Paper: PMC8492241
Gene lists read by software from the paper's tables and supplementary files (Rummagene). Names were converted to human gene symbols, whatever the organism studied; row order is not kept.

Column: BMRI2021-6181936.nxml--Gene
Caption: was located in 180 KD, and there were 72 potential proteins (as shown in **Table 2**)  The score of AGPS target proteins in mass spectrometry databaseNT5DC2YBX3CPSF7ZNF207SPTLC1FUSKRT72ATP5A1YWHAZFUBP1LSM14AP4HBNAMPTALDOAPKMMBPTBL1XR1SGPL1DCDGLSDHCR24AAASTNPO1GAPVD1ATP1A3SIGLEC16KHSRPATP5BCCT3CGNPRSS1HBZGOLGA6L2HBDDYNC1LI1CCDC87
Genes (36): ACTB, ALB, ALDH1A3, CKAP4, DES, EEF1A1, HNRNPK, HNRNPM, HNRNPU, KRT1, KRT10, KRT13, KRT14, KRT16, KRT17, KRT2, KRT5, KRT6A, KRT84, KRT9, NONO, PHGDH, PRPH, RPS6KB2, RTCB, SERBP1, SYNCRIP, TSLIG3A, TUBA1C, TUBA4A, TUBB, TUBB2A, TUBB3, TUBB4A, UBAP1, WIPF1

Column: BMRI2021-6181936.nxml--Gene_1
Genes (36): AAAS, ALDOA, ATP1A3, ATP5F1A, ATP5F1B, CCDC87, CCT3, CGN, CPSF7, DCD, DHCR24, DYNC1LI1, FUBP1, FUS, GAPVD1, GLS, GOLGA6L2, HBD, HBZ, KHSRP, KRT72, LSM14A, MBP, NAMPT, NT5DC2, P4HB, PKM, PRSS1, SGPL1, SIGLEC16, SPTLC1, TBL1XR1, TNPO1, YBX3, YWHAZ, ZNF207
